Paper: PMC3470785 (part 14 of 18)
Gene lists read by software from the paper's tables and supplementary files (Rummagene). Names were converted to human gene symbols, whatever the organism studied; row order is not kept.

Column: NIHMS377161-supplement-3.pdf-318-C2orf10
Genes (35): AP3B2, ARL4A, ASH1L, C11orf42, CAPZA2, CCDC59, CCR1, CLEC11A, CRYBA1, CYP4X1, EIF4G3, ELMOD2, FAM241B, GIPC1, GUCY2C, GYPE, HSPA2, KCNJ4, KRTAP19-1, NIPSNAP3B, OSGIN2, PKD1, PLXDC2, PTH1R, RGR, RNF185, RNF40, RPP21, SLC4A8, SNAPC5, SNRNP200, SPMIP8, UMPS, VAV2, ZBTB33

Column: NIHMS377161-supplement-3.pdf-319-PREI3
Genes (38): ABCC8, APP, ATP6V1A, CD226, CDA, CDC5L, CHAMP1, CPLX4, CUL4B, ERAS, FAM120C, FZR1, GH1, GNL3, GP5, HMGN3, HPS1, HSPB2, JAKMIP1, KCNK7, KRT6B, MAGEB1, MPP7, NIPSNAP2, PCSK9, PIK3R2, PLAG1, PTPRT, RHO, RIMKLA, SIX3, SLC6A3, SPATA2, SRGAP3, SST, SYNM, TSN, UGGT1

Column: NIHMS377161-supplement-3.pdf-320-HBP1
Genes (38): ADAT1, AQP7, ARPC2, AUTS2, CNBD2, CNTFR, CSPG4, CTSV, DKK3, FLVCR1, GATB, GSTK1, IER5, IFNA2, ILF2, LRBA, MAGEB18, MECOM, MED21, MOCS3, MRPL52, MYOZ3, NAPA, P2RX5, PCMTD2, PKIG, PSMD1, PTPRF, RB1, RPS6KA2, RTN3, SLC26A2, TACC3, TECR, TTF2, UQCRC2, VPS37A, ZMAT5

Column: NIHMS377161-supplement-3.pdf-321-CAMK2D
Genes (35): ANKRD2, ANOS1, ARMC8, BMAL1, CBR4, CD300LG, CHFR, CSF2, DECR1, DNPH1, ERBB2, FDX1, GALNT8, GJB3, GRIN2B, GULP1, MAEL, MAP3K5, MEPE, MIA2, NEFL, NXT2, PHKG2, POU4F2, PRMT2, PSD4, RGL4, RPS15, SEC61A1, SLC37A1, TBX2, TLCD3B, UNC5C, USP2, YIPF1

Column: NIHMS377161-supplement-3.pdf-322-Unnamed_0
Genes (38): ASB10, ATG16L1, BGLAP, CAPN15, CD48, CHTOP, COL16A1, DNM1, ELOVL4, FBXL22, GET1, GLE1, GPX5, HAS1, HPCA, INPP5E, MAST1, MGP, MLIP, NCAM2, NIT1, NUMBL, PHF1, PPTC7, PRPF40B, RAB24, RNF114, RORA, RPIA, RPL6, SCRT1, SLC29A2, SPINT2, TCL1A, TMEM128, TRMT2B, UHRF1, WT1

Column: NIHMS377161-supplement-3.pdf-323-C9orf84
Genes (39): ABHD12B, AFDN, ATP12A, BMAL2, BTG1, CAPZB, CCKBR, CDCA7L, CEACAM3, CFAP70, CIZ1, CYP2E1, DCANP1, DLX5, DNAJC28, EBNA1BP2, ENO2, GARIN6, KLK10, OVCA2, PFDN4, RAB4B, RHOBTB1, SCN2B, SIL1, SLC2A14, SPACA1, ST3GAL2, ST8SIA4, TBC1D22A, TECTB, TEDC1, TEKT1, TMEM107, TMEM35A, TRAFD1, UBR3, ZNF579, ZNF80

Column: NIHMS377161-supplement-3.pdf-324-ENDOGL1
Genes (33): ACSS2, ADCY5, AP4S1, CAVIN1, CBX3, CLEC1A, CRYGB, CYP3A43, DAD1, DCD, DRC10, EGF, GPR85, KCNT2, KRT13, LGI2, LIN7C, MC4R, MEPCE, NT5C, PRH1, PTDSS2, ROM1, RPL13, SCARA3, SCNN1G, SHC3, STARD8, TSG101, UBE2Z, UNG, VEGFC, ZNF652

Column: NIHMS377161-supplement-3.pdf-325-ZNF575
Genes (40): ABHD6, ADSL, AGO2, APH1B, ARMC1, CDC123, CDK8, CPA3, CWF19L2, CXXC1, DOCK1, FKBP1B, GATA4, GBP1, GGTLC1, GRPR, HERC5, KCNK4, LGR5, MEA1, MFF, NHLRC2, OR2C3, OR5P2, PANK3, PMAIP1, PRADC1, PRKCH, PSG3, RB1, RBL2, RNF170, RPP38, SC5D, SFRP1, SIGLEC9, SOS1, SUPV3L1, TUBA8, WDR6

Column: NIHMS377161-supplement-3.pdf-326-C12orf46
Genes (35): ABCF3, ATF4, BOD1L1, CCDC25, CCSER2, COL17A1, CSN3, DLX5, DNAJB6, DNAJC5G, DSG4, ECHDC2, ESPL1, FAM163A, FLG, LEPR, LRP2, MED24, MRPL43, PIK3R5, POLN, PRSS8, PSCA, PSMC2, PUM1, RIPPLY3, RP9, RUNX3, SDR9C7, SIRAL2, TARS2, TBCA, UGT2B11, VPS35, ZNF526

Column: NIHMS377161-supplement-3.pdf-327-C2orf30
Genes (36): ADAM12, CACNB1, CBFB, CCR7, CDKN2A, CHST5, CREB3L3, DMXL2, EGR4, ENTPD1, FGF11, HEPH, ITGA8, KLHDC7A, LCN12, LPAR6, NDFIP1, NEU1, OVOL1, PAX3, PGRMC2, PLCB3, PLEK, RBPMS, RSRP1, SH3BP1, SLC5A2, SLC5A4, SNX7, SP1, TMOD2, TUBB3, VAV1, WRAP73, ZDHHC5, ZMPSTE24

Column: NIHMS377161-supplement-3.pdf-328-ANKS1A
Genes (36): ACTA1, ADCY1, ALG1, AMBN, ARL4C, CHCHD6, CHRM1, CMTM6, CNKSR1, COL17A1, CSN3, DLST, GDPD3, GGT7, GPR55, GRID2, H2AC18, HMGB2, IARS2, JOSD2, KCNH6, LRFN5, MACF1, MORC3, MYO18A, NOXRED1, NUDT16, PSD, SEMA3B, SEZ6L2, THRB, TOLLIP, UPK1A, ZNF37A, ZNF432, ZNF7

Column: NIHMS377161-supplement-3.pdf-329-CLEC2D
Genes (37): AGAP4, ALG14, ARIH2, ASAH1, BRINP2, CCND2, CDC23, DSCAML1, EDC4, ELOVL2, FAM20A, FANCD2OS, FBXO30, FLNB, GPR27, GRPEL1, HEXA, IL6ST, LGALS7, MAX, MC3R, MICU2, MTHFD1, OGN, PDE1B, PFDN6, PHF12, PRKAR1B, R3HDM1, SCNN1D, SDR16C5, SLC18B1, SYNPO, TCP11L1, TERF1, TGM4, UBASH3A

Column: NIHMS377161-supplement-3.pdf-330-ZNF250
Genes (37): ACSM1, ADORA1, ALPP, BAD, CCND1, CCR6, CDC7, COTL1, ERLIN2, FABP6, KCNAB2, MOXD1, MRPL51, NET1, NXF2, PIAS4, PPP4R3B, RACGAP1, RASSF4, RGCC, SLITRK3, SNX27, SON, SPC25, SPTB, SPTBN1, SSC4D, SSX3, TBCB, TRIM29, TRPV4, UBE2S, VPS4B, WIPI1, XPC, ZBTB6, ZIC3

Column: NIHMS377161-supplement-3.pdf-331-GBP2
Genes (38): ADAMTS3, ADAP1, AMIGO2, ASPM, CDR2L, CYP4F2, DGKA, DUS2, EXOSC1, HNRNPUL1, HOXB9, KMT2A, LIG1, LRRC32, MS4A8, MSRB1, NUDT8, PAQR4, PCMT1, PDHA1, PHLDA3, PILRA, PREX2, PRPF31, RIOK1, SLC25A31, SPATA6L, SYNJ2, TIGIT, TLE3, TM2D3, TMEM33, TRHDE, VARS1, WT1, ZBTB8A, ZNF655, ZSCAN16

Column: NIHMS377161-supplement-3.pdf-332-RUNDC2A
Genes (37): ACOX2, ADAMTS19, AHR, AKAP7, ASIP, BPIFB2, CACNG7, CCDC28B, CIAO1, CLCA2, DGKQ, DIRAS3, EPHA5, FYB1, GRM2, HCAR1, IGDCC4, KRT82, LARP1, LCE2A, MCM10, MEX3C, NCAM1, NF2, NRDE2, PHYHIPL, PTPRC, RPL14, RSPO2, SBF1, SCN4A, SIM2, TM4SF4, TOMM7, TRPV5, WDR44, ZMYND8

Column: NIHMS377161-supplement-3.pdf-333-PRKAR2B
Genes (36): ADAMTS15, BICDL1, CBFA2T3, COX10, COX16, COX6A2, CRKL, CTAG2, CXCR2, FGFBP1, GRM1, HAUS6, HHIP, HNRNPH2, LILRA3, LRPPRC, MAGI1, MBD3L1, MYOG, NEIL3, NFYC, NME5, OCIAD1, OCLN, PAFAH1B1, RIBC1, RNASE1, SPATA12, SPSB1, TMEM44, TPRA1, UBE2C, UNC50, VPS13A, ZNF14, ZNF524

Column: NIHMS377161-supplement-3.pdf-334-CCBL1
Genes (35): ARHGAP8, BOC, CCP110, CD1D, CDH13, CLCNKA, DNAAF11, DNAJC5B, DYNLRB1, EBP, EXPH5, FLI1, GAGE4, GALNT2, HPS5, HSPA4, IGF2, IL12A, ING1, JUP, LMAN2, LMTK1, MS4A1, NRN1L, OMG, PSMA4, REV1, RFK, RNF125, RPS19BP1, SCN3B, SDC1, SLC6A6, TCL1B, TOM1

Column: NIHMS377161-supplement-3.pdf-335-SLC45A3
Genes (38): AKR1B1, ALX4, ANAPC13, API5, ASRGL1, C1QL1, CARD10, CASP1, CCND2, CLDN17, CMTM2, COPS3, DAPK1, DOLK, DRAXIN, EPYC, FAM174C, HMGN1, HSPA6, ICE2, ITGB1, MCCC2, MYH9, NDUFB11, NIPSNAP1, PCDH17, PSMB3, RCOR2, SNUPN, SPAG7, ST6GALNAC5, THAP11, TNXB, U2AF2, WIPF1, XKR8, ZNF157, ZNF711

Column: NIHMS377161-supplement-3.pdf-336-GAJ
Genes (35): ACSL5, ADCY7, ANP32E, APBB2, BRINP2, CCNB1, CHAF1B, CIDEB, COL21A1, CREBBP, FCER1G, FXYD6, HSPA9, IL9, KAT8, KLHL3, LSM14A, MATK, MLH1, MPI, NDN, PAGE5, PSMB10, PSMD11, RPL27A, SLC18A1, SPTSSA, STK11, SYN1, TJP1, TM9SF1, TNFRSF1B, TRNAU1AP, UNC45B, ZNF43

Column: NIHMS377161-supplement-3.pdf-337-CANX
Genes (36): ADCY5, ATP5PD, BBLN, CLTRN, DNAJC14, FAM111B, FUT1, GABRR2, GKN1, GNAI3, GOT2, GYPC, IGF2BP1, IKZF3, ISCA1, ITGA9, KDM4C, LRR1, MAMDC2, MBL2, MRS2, OPTN, PDE4C, PFKFB1, PIWIL1, PRLR, PROSER2, RAB36, SPO11, TBPL1, TBX20, TGFBR2, TLK1, ZFAND2A, ZNF132, ZNF23

Column: NIHMS377161-supplement-3.pdf-338-PCK1
Genes (38): ADCY8, AFF2, AMY2B, ANAPC4, ANKRD11, AQP7, ATP11B, CCNB2, CDCA4, DUSP9, FAM9C, FGFBP1, FLT4, FYRD1, GABARAPL2, GNAO1, HERC2, HLA-DPA1, IFT81, KRT73, MEST, PAPSS2, PBX2, PLAAT3, POLD2, POLR2K, PRKCD, PSMD12, PTMA, PVR, RSL1D1, SCGB1D1, SLC19A2, TAFA4, YY2, ZHX2, ZNF205, ZSCAN32

Column: NIHMS377161-supplement-3.pdf-339-GOSR2
Genes (34): ABCA2, ADCK2, ADD1, APCS, ATAT1, BLOC1S3, BTRC, CCDC181, CDC42EP1, CEP41, CHST8, CRB3, CUL2, DDX59, FOXD1, GNA11, GOLGA2, HCRTR2, LGI3, NPY5R, PPAN, PRSS2, PYDC1, RPN2, RSBN1, SERPINB2, SMAD7, SRPRA, SULT1C2, TRIM21, TSPYL1, VPS13C, ZC3H11D, ZFR

Column: NIHMS377161-supplement-3.pdf-340-TNP1
Genes (36): ATP10A, BTF3, CALD1, CD163L1, CEP85, DNAJC27, DUSP4, EPHX4, FLOT2, GAS7, HOGA1, INS, KCNJ13, KIF9, KLRB1, NR3C2, OR3A1, PAGE5, PCDHGB7, PCYT1A, PLGLB2, PTGS2, PTPN2, S100A2, SC5D, SLC16A8, SLC18A3, STK11, STPG1, TATDN2, TNFRSF10C, TPSG1, TRIM42, TRIM63, TSPAN12, XBP1

Column: NIHMS377161-supplement-3.pdf-341-GCC1
Genes (37): ADGRF5, BRCA1, BRSK2, C3orf18, CD248, CDK16, CDK3, CDR2L, CHMP2A, EEF2K, F13A1, FAR1, GPLD1, GRID2, HNRNPA3, KRTAP21-2, LMNB2, MADCAM1, MAF, NDRG2, NEDD1, NME9, NMI, NPM1, OR1E1, PELI2, PITX2, PROX1, PXDN, RCSD1, SERPINC1, SFTA2, SIVA1, TSC22D2, USP7, VCPKMT, ZNF143

Column: NIHMS377161-supplement-3.pdf-342-SEPW1
Genes (33): ABCC12, ACTL6B, ADAM33, ATP5MJ, BAZ1B, CAMKMT, CAVIN1, DAB2IP, DDX59, DNAJB2, FEN1, FUNDC1, GK2, GPR19, ISCA1, KRTAP13-4, KRTAP4-4, LHX3, LIMK2, MAP3K10, MCAT, PRB4, RAC2, RIOK2, RNGTT, RSPO2, SEMA7A, SFTPC, SH3BP4, SNX33, SPI1, XAGE2, ZNF613

Column: NIHMS377161-supplement-3.pdf-343-BRAF
Genes (35): ABHD5, APOE, APPL2, BPHL, C22orf23, CD19, CGRRF1, CSTB, DEFB105A, DYNC2LI1, EGFR, EHBP1, EVI5L, FGF23, FOXD2, GNB5, GNG13, GTF2IRD1, KMT5C, MAP2K4, MCFD2, PDLIM5, PIK3R2, RBMX2, RNF167, SLC36A1, SP3, STARD3, TBL1X, TBXAS1, TCL1A, TMCO1, TRAPPC8, VEPH1, WDR41

Column: NIHMS377161-supplement-3.pdf-344-MGMT
Genes (34): ACAP2, ADAMDEC1, ADISSP, ALAS2, ALX4, ARHGAP27, BTBD3, CLEC4D, CXCR2, DAAM2, EMILIN2, ERAP1, FBN3, GALR2, GATA4, GPATCH2L, HAS1, ICAM3, L3MBTL4, MAP2K1, MSX1, NBPF15, PIP5K1A, PLAGL1, PRKD2, RASGRP2, RPL26L1, RUSF1, SLC27A4, SLC35A2, TAF11, TIMP1, UBAP1, ZNF875

Column: NIHMS377161-supplement-3.pdf-345-KIAA0446
Genes (39): ADAMTSL2, ADTRP, ASF1B, CAMSAP2, CD300C, CYB561, EXOC3L2, FAM3C, FGF5, FUT5, GNAS, HUS1, ITGA11, ITGAL, LAMTOR5, MATN1, MET, MMS19, MRPL12, PIGU, PKNOX1, RCHY1, RUNX3, S100A13, SLC22A5, SLC25A16, SLC45A2, SLC8A3, SMAD5, SRSF4, STK25, TAB3, TBR1, TCEAL7, TMEM33, TTF1, ZBTB48, ZFAND3, ZFP42

Column: NIHMS377161-supplement-3.pdf-346-TMEM9B
Genes (38): AP3D1, BPNT2, CDH16, CELA3A, COMMD4, DACT1, DDX19B, DFFB, DHDDS, DNAI3, ESF1, HSPD1, IDS, KCNK1, LGALS9, LRATD1, MECOM, MICA, MITF, NCBP1, NELFA, NNMT, NSG2, PFKFB3, PFKL, PLK2, RAB1A, SLC35D1, SOX5, TAC1, TAS2R5, TECTA, TOP3B, TP53TG5, TUBA1B, UCP1, ZNF32, ZNF546

Column: NIHMS377161-supplement-3.pdf-347-AMPD2
Genes (37): ADIG, ARHGEF11, BLOC1S5, BLZF1, COA7, CTCFL, CYP3A5, DNAAF2, ELMO2, EPB41L5, EPHB2, FLACC1, GNL1, GPATCH4, IFNGR1, KRABD4, LAMA4, LLPH, MRPL9, MYBL1, OCM, OPRM1, OR5V1, PIGO, PLEKHH3, POGK, PXK, SOST, SSX4, TFAM, THOP1, THSD4, TRPV5, UPP1, WFDC5, ZMYND11, ZNF471

Column: NIHMS377161-supplement-3.pdf-348-RPL10A
Genes (37): AGO3, BMP4, C2, CHCHD5, COLGALT2, COPS2, DDAH1, DSG2, FOXL2, FOXO3, GLRA1, HSBP1, KDR, LSAMP, MAGOH, MAP3K3, MAPRE1, MND1, MTFR1, MYLIP, OR1E2, PLA2G2D, RAB5B, RPL22, RPS24, RRAGB, SLC12A6, SSTR3, SYK, TBL3, TIGD5, TOR1B, TRPM1, TTC4, UNC119, ZBTB2, ZNF230

Column: NIHMS377161-supplement-3.pdf-349-SAMD11
Genes (39): ALDH3B2, APOM, ARHGAP9, BTN3A2, BUB1B, C12orf60, CALCA, CDCA2, DAW1, EIF1AX, EIF2S2, EPB41L1, ERCC6, FAF1, GAS1, GAS6, GNMT, HDLBP, HRH2, IRS2, KLHDC7A, LALBA, LETM2, LST1, MYH9, NEIL2, NHS, NRTN, PAGE4, PDP1, PEBP1, PIP4P1, PTPN12, RBMS1, RNF167, RNF19A, RORB, SFN, TMEM47

Column: NIHMS377161-supplement-3.pdf-350-SP2
Genes (36): ACTR5, ACTRT2, ADPRH, AHSP, BICRAL, BTG3, C14orf93, CHST10, DNASE2B, DOK2, EDA2R, GARIN3, GNAL, GRM5, HOXD4, ICA1L, IL25, MMP2, MYO16, NOSIP, NPAS2, NTRK3, NXNL1, PLA2G4C, PRAF2, PRKAB2, PTPN22, RIN1, RING1, SLC12A8, SLC25A20, TBX6, TFPI2, TMEM43, ZNF544, ZNF567

Column: NIHMS377161-supplement-3.pdf-351-PSMA1
Genes (38): ADAMTS2, ASIC5, CYP8B1, DVL2, EEF1E1, EMP1, ENPP2, ENTPD7, EPS15, FABP3, GPAT4, GUCY2D, H2AC18, HLA-F, LOXL1, MBNL1, MORF4L1, MPIG6B, NPSR1, OPRL1, PDCD1LG2, PHLDA2, RAMP2, RINT1, RPRD1B, SACM1L, SBNO2, SLC16A3, SLC7A1, SMIM19, SMPDL3A, TM7SF2, TMEM217, TMOD1, TPPP2, TUBGCP3, UCP2, UNC80

Column: NIHMS377161-supplement-3.pdf-352-ZDHHC1
Genes (37): ACAD9, ADAMTS4, AGL, ALAD, AOAH, ARMCX4, BCL2, CAVIN2, CCNH, CNST, COQ4, DDX47, DDX56, DDX6, DHH, DHTKD1, DNAJC5, FOXJ3, GMCL1, GPR82, GTPBP2, HAPLN4, HOXB4, IGSF11, MATN4, MGAT4B, NCOA4, NR1D2, PDPK1, PIGS, S100A1, SEC14L2, SEMA7A, SLC6A15, TDP1, TRDN, ZIC1

Column: NIHMS377161-supplement-3.pdf-353-UNC50
Genes (35): BIRC3, CCDC59, CIAO2A, CLEC14A, CLSTN2, FHL1, HTR3D, KCNJ1, KLHL11, LPGAT1, MRFAP1L1, MTF2, MTHFR, NAT2, NPC1L1, NPPB, OSCAR, PDZRN3, PPP2R5C, PRH2, RASD2, RNASET2, SCGB3A1, SHISA5, SOD2, SOX4, TAP2, TARS3, TMCC2, TMEM79, TOB1, TRAF2, TSKU, UBE2V2, ZNF592

Column: NIHMS377161-supplement-3.pdf-354-GATA5
Genes (38): ABHD11, ATP2B2, CTBP2, EPSTI1, FECH, GANAB, GIPC1, GRK2, H1-8, H2BC26, HBB, IL13, KHK, KPNA1, KRIT1, KRT33B, MAG, MYBPC2, MYH6, NCR1, NDUFA1, NFE2L3, OSM, P3H4, PAK1, PAMR1, PDXK, POLA1, PQBP1, SCMH1, SDC2, STX18, TBC1D3, TCF20, TENT5C, TGOLN2, TNFAIP3, TNKS2

Column: NIHMS377161-supplement-3.pdf-355-HCN3
Genes (37): ADAM29, ADARB2, AMZ2, ANKRD1, ARHGAP1, ATP6V1C2, CABP1, CBR3, COL9A1, COX7A2L, EXOSC2, FGF4, GMPPA, GNAS, GPR153, HHIP, IGF1R, IGF2R, KDM5B, LDOC1, LRRC47, MED24, NPY2R, PCDHB13, PRMT1, QTGAL, RAP2C, RFXANK, RHBDD3, RPS6KC1, SMAD3, SNTA1, SYT7, TGM1, ZBTB6, ZNF385D, ZNF641

Column: NIHMS377161-supplement-3.pdf-356-OR1N1
Genes (39): APPBP2, ATG10, BAIAP2, BAZ2A, BNC2, BSND, BTBD3, C9, CASP8AP2, CCAR1, CLN6, CYP26A1, E2F1, EFNA4, EIF3K, FBXO8, FGF20, FUOM, GPC4, HSD17B3, LBR, LCN6, MACROH2A2, MKX, MYOZ3, NDUFA1, OR8B8, PLXDC1, PRRG4, RBM5, REV3L, RHEBL1, SCLY, SHISA5, SIX6, SRP9, TMEM39A, TRIM8, UBE2A

Column: NIHMS377161-supplement-3.pdf-357-BRI3
Genes (34): AKIRIN1, ASTN1, ATP1B3, ATRAID, BAK1, CEMIP2, CPB2, CTNNB1, FERMT3, FGF10, GYS1, H1-1, HINT1, KIF1A, L3MBTL2, LCOR, NPFF, PAMR1, PLAC1, RANBP9, RBMX, RBPMS, RETNLB, RUNX3, SARNP, SLC26A4, STX4, TCF7L2, TMC1, TNNI2, VWA1, YES1, ZNF597, ZSCAN32

Column: NIHMS377161-supplement-3.pdf-358-LIPE
Genes (33): ACVR2A, ADAMTS6, ARHGEF10, B3GLCT, BRPF1, CDK15, CIAO3, CSRP3, CYP19A1, DMTN, DYNC1H1, FCER1A, FN3KRP, GLS2, GSTZ1, HK3, HTT, LCE1A, MC1R, MMAB, NOTCH4, P4HA1, PAK3, PITX3, SCAP, SKP2, SLC4A8, SPATA46, TCF25, TM6SF1, TMEM186, TRIM26, TSTD2

Column: NIHMS377161-supplement-3.pdf-359-SLITRK3
Genes (40): ALX4, BIRC2, BRDT, CCRL2, CDKL5, CENPI, CR1, DCANP1, DNAAF2, ERP27, FMO2, FUT1, GRM3, H2AC25, HMOX1, HYAL1, ITGA3, KCNB1, KCNJ11, KPNA2, LSM1, MYOZ2, PGD, PITPNM3, POLR3K, PPEF2, RAD21, RANBP3, RBBP5, RBBP7, SCGB2A2, SIGLEC5, SLC25A37, SMAD7, STAC3, TACO1, TIRAP, TSSK2, ZMYM5, ZNHIT3

Column: NIHMS377161-supplement-3.pdf-360-DDX49
Genes (38): ACADL, AP4M1, ASNS, BEND7, BPIFC, CASP5, CCDC120, CDC14A, CDC25C, CDH16, CPA1, DHX30, EXOC5, FOLH1, GMIP, H2BC9, HASPIN, HCFC1, KIAA0319L, LRATD1, MAGEB3, MELK, MNS1, MRC2, OS9, PCYT1A, PLA2G4E, POLR3F, PPP4R1, PSAP, RBX1, RPUSD2, SCARF2, SMARCD3, SREK1, STRN4, TMEM102, TSEN15

Column: NIHMS377161-supplement-3.pdf-361-ARPC4
Genes (37): ADAMTS13, ADRB1, AR, B4GALT1, BAX, BCAS4, CCNQ, CDC14A, CDK5R2, CDYL, CHST14, DGKH, DUSP16, E2F5, FOXQ1, GPR75, HIF1AN, HLA-DMA, HRH1, LDHAL6A, MNAT1, NABP2, POU3F2, PRPSAP1, RAD51C, RNF40, SEMA3B, SEPHS2, SH3TC2, SLBP, SNRNP25, SPRR2D, SREBF1, SRP68, THAP7, TTPA, TUBA1A

Column: NIHMS377161-supplement-3.pdf-362-SRD5A2L
Genes (39): AANAT, ADPRHL1, ATP1A1, AXIN2, CLDN1, DSG3, EMC4, EOGT, GCLM, GOT2, GPR135, GRM6, GTF2E2, HSD17B4, IKBIP, L1TD1, LAMP2, LGALS3BP, LSM5, MMD, MPST, NLRP7, NTSR1, PAIP1, PEG3, PTPRE, RPS6KA2, SDHD, SF3A1, SLC9A7, SRF, SUSD1, TARS1, TINAGL1, TMBIM1, TRIB2, VPREB1, ZFP36L2, ZNF133

Column: NIHMS377161-supplement-3.pdf-363-DTWD1
Genes (37): ASCL1, AXL, CARD14, CATSPER1, CCDC177, CCND2, CRHR2, DCTD, DNAH5, GATA4, IFITM3, KLRG1, LAMA3, LYZL2, MAML1, MAP1LC3A, MED23, MGAT4A, MTCL2, NELL2, OTOP1, PC, PCDH17, PPP1R14C, PTPN1, RAB32, RASSF7, SEMA3B, SHROOM3, SNX12, STK31, TARBP2, TGFBR2, TNFRSF18, WASF2, WDR3, ZPBP2

Column: NIHMS377161-supplement-3.pdf-364-NANOS1
Genes (38): C1orf35, CCL23, CENPA, CHST14, CSRP2, EPB41L5, GALNT8, GNA11, GPR119, GPR153, GPSM1, HIC2, HMOX2, IQCF2, KCNAB3, KCNK16, KCTD10, KIF18A, LAMA1, MPC1, MPV17, NAV1, NEUROG1, NLRP4, NPAS3, PDLIM7, PDYN, RAB15, RAD23B, RBM4, SF3B6, SLC12A1, SLC4A5, TACC2, TKT, YAF2, ZNF273, ZNF672

Column: NIHMS377161-supplement-3.pdf-365-ZC3H7A
Genes (40): ABCG1, ACBD3, ACYP1, ASPHD1, AXIN1, BHLHA15, CAPN2, CCDC125, CDKL2, CENPQ, CETN3, CYCS, DEF6, EIF4E, ETS1, FBLN5, GCK, GPR3, HNRNPA1, HOXD9, IFITM1, MCM3, NEU1, NFS1, NOG, PANK1, PEX19, SLC37A3, SLC75A1, SNTB1, SPAG4, STRN, SUPT4H1, TCEAL9, TMEM234, TRAPPC2, TXNDC9, YIPF6, ZNF221, ZNF622

Column: NIHMS377161-supplement-3.pdf-366-SURF6
Genes (38): ADAMTS19, AP3B1, APC, BRS3, CCL3L1, CD37, CDK2AP2, CFAP44, CTPS1, CYFIP1, DCTN5, DDIT3, DNMT1, GJA4, IFIT1, KRABD4, LYL1, LYPD3, MAOA, MRPL54, MYO9A, NDUFC1, NFKBIZ, NME8, PAN2, PEX14, PIK3R1, RASSF1, SCO2, SWAP70, TCEANC2, TEP1, TMEM74, TNFSF12, TRIM62, UBE2D4, ZBTB40, ZNF366

Column: NIHMS377161-supplement-3.pdf-367-CEBPG
Genes (38): CABIN1, CCDC102B, DNAJC17, EFTUD2, ETV6, FGF11, GOLGA4, GRHL3, H2AB3, IL36R, LPIN2, LRFN3, LRRC4, LSM4, MCM2, MFRP, MTMR6, NECAB3, NUP133, PALM2AKAP2, PARP2, PIK3R3, PLEKHO2, POLR2C, RIPK2, SACM1L, SH2D3A, SIRPA, SLC24A4, SLC9A1, SLIRP, THAP10, TMEFF1, TSLP, TSPYL1, WDR24, ZNF236, ZNF610

Column: NIHMS377161-supplement-3.pdf-368-POLE4
Genes (32): AAMDC, ABHD16A, ARAP2, C1orf54, CCL4L2, CLDN1, FGFBP3, HSPA12B, HSPB6, IL17RE, IL31RA, KLK4, MRPL42, MYO1B, NOAZFP, OBP2A, PEX26, PLA2G4C, PLCD1, POFUT2, PPA1, RAB11A, RAP1B, RASAL1, RHO, SIRT7, SOCS2, SOX2, SUFU, TRH, UAP1, WT1

Column: NIHMS377161-supplement-3.pdf-369-HIG2
Genes (35): ADI1, CASP3, CD164L2, CNNM3, CPA1, DESI2, DLG1, DLGAP1, ECSIT, EPHA2, EPHX4, FBLN1, FBXW5, FKBP11, GALNT11, GNAS, GRAMD2B, ITGB1, KATNB1, LCTL, LUC7L3, LYPD4, MAPK12, MEST, MIXL1, MT1E, PF4, PIP4P2, RASGRF1, SELENON, SH3BP4, SULT2B1, TTN, UBE2T, XRCC1

Column: NIHMS377161-supplement-3.pdf-370-CDH12
Genes (37): AIG1, CAB39L, CDC45, COG3, CST9L, CX3CL1, CYP2C8, DAND5, DTNBP1, GLIS2, GSTA5, IL2RG, KCNA4, KCND1, LSR, NALCN, OSBPL1A, PADI2, PCDH20, PDZK1IP1, PGM3, PRKAB2, PTGER3, RABGAP1, RTCB, SALL3, SCCPDH, SF3B3, SFXN2, SMPD3, SPG7, SPMIP6, TCEAL9, UBR7, UNC13D, WRAP53, ZNF331

Column: NIHMS377161-supplement-3.pdf-371-MRPL12
Genes (40): ACTR2, ATP5PO, BCKDHB, CBR4, CCIN, CHPF, CNOT6, CRYAB, CTSL, DLX1, DTD2, EFNA5, FER, HCFC1, IL1R1, INAVA, LIX1, LZIC, MRPL46, NRBP1, PGM2L1, PLA2G4E, PPARGC1B, PYCARD, SAC3D1, SCTR, SETMAR, SMOC1, SPR, TLR7, TMEM256, TRAP1, TRIM31, TRIM65, UBAC1, UCHL5, USP37, UTP14A, WBP1L, ZNF12

Column: NIHMS377161-supplement-3.pdf-372-ARHGAP25
Genes (33): ACAT2, ACBD5, AP3S1, ATP6V0D1, CFAP263, CMC2, COL4A2, DSG2, KIAA0319L, LRRC1, LRRC23, LTF, NIPAL2, NUP155, PPM1G, PPP1R9A, PRSS35, RBM34, RPL29, RUSC2, SDS, SLC25A17, SLC6A11, SUB1, TACR2, TEAD2, TGFBR2, TIMM17A, TMEM130, TRDMT1, UBE2D4, ZFAND2B, ZNF169

Column: NIHMS377161-supplement-3.pdf-373-STRN3
Genes (37): AGPAT3, ALDH3B1, ARSG, CEACAM5, CIMIP1, CLDN14, CRELD2, CYCS, CYP19A1, DCTN6, DNM2, EVC2, GPR176, GPRASP3, HES6, HNRNPF, KAZALD1, KRTAP4-4, LRATD2, NCBP3, NSUN4, PELI1, PLD1, PPME1, PTCH2, RFPL1, RFXAP, SCRT1, SH3BGRL2, SLC66A1, SSX7, TCEANC2, TMEM51, TMEM9, UBD, VRK2, ZMYM6

Column: NIHMS377161-supplement-3.pdf-374-ITGAM
Genes (36): ACAA1, ACTN4, C5AR2, CD300LF, CD302, CIDEB, CMSS1, CROT, DACH2, DNASE2, FGF3, FIGNL1, FOS, GALR1, GJA3, GLRX2, HNRNPH3, ICOS, INTS3, KLHDC1, MPZL2, OGG1, PCDHGC4, PLD4, PRG2, RAB27A, ROR1, SKIL, SLC60A1, SPINT2, TBX22, TFEC, TMEM255B, TMEM63A, TSPYL4, ZEB2

Column: NIHMS377161-supplement-3.pdf-375-B4GALT2
Genes (38): ADRB2, ARHGAP1, ATG4A, BCL7B, CCDC13, CGGBP1, CLIC3, CNPY2, CSGALNACT1, CTTN, DMAC2L, DNM2, DUSP22, EMC3, EPHA2, GSTO2, ICA1, KCNIP4, LRRC23, MAGEA6, NR1H4, PAX2, PDZRN4, PRPF3, PTOV1, PTPRK, RAB36, RIDA, RPS15, RUNDC3B, SETMAR, SPICE1, SRD5A2, STAB1, SULT1A3, THRB, UAP1L1, ZFP82

Column: NIHMS377161-supplement-3.pdf-376-DNTTIP1
Genes (37): ABCA2, ATP2A3, BACE1, CDX1, CNNM1, CNNM2, DFFA, DSC3, ECD, FGFR4, FRAT1, GGT5, GLYAT, GORASP1, GRIA2, HCAR3, HNMT, IRX2, KCNAB1, KCTD7, LRRC8B, LSMEM2, MARK3, MDM2, MKNK1, MORN4, MYL3, PARD6A, PDCD10, PSMB8, SERPINB5, SMO, SNCA, SNX12, TFAP2D, TMED9, WT1

Column: NIHMS377161-supplement-3.pdf-377-ZNF580
Genes (36): AKR1B10, BPI, C1orf116, CEP63, CHST1, COL18A1, CPN1, CTNNAL1, DEFA5, DYSF, EMC2, FAM161B, FDPS, FFAR2, FOXD3, LIN7C, LPAR5, MRPL41, MT1X, MYH11, NDST1, PCK2, PIM2, PYCARD, SAA1, SCN3B, SDF2L1, SEC61B, SLC9A8, SPRTN, STX5, TARDBP, TMCC1, TNFRSF12A, TRIM43, TUB

Column: NIHMS377161-supplement-3.pdf-378-TALDO1
Genes (38): ACSL4, ALX4, ANXA6, ATP10A, BTNL9, CDH4, CSNK2A2, FCGRT, FGD2, FMO1, GBA1, GLS, H1-4, H2BC12L, HEATR9, HIKESHI, HOXD8, IK, ITIH6, LCE1D, MAP3K19, MIP, NAPRT, NGB, OBP2B, PRCC, RYR1, SCN2A, SIT1, SOCS3, SPEN, ST6GALNAC1, TFAP2C, TGFBR1, TMEM171, WNT7B, ZNF414, ZNF649

Column: NIHMS377161-supplement-3.pdf-379-H3F3A
Genes (37): ADGRE3, C3orf38, CLDN4, COG1, CRYBA4, DHTKD1, EOMES, FGF12, GJB4, GMPPB, GRK7, HOXB8, HYAL4, KIFBP, MYBPC2, NIPA2, OTUB1, PAFAH2, PIP, POMT2, PPP1R9A, PTX3, PURA, PYCR3, RBP5, REXO2, RNF141, SAMD10, SKIC8, STRN, SYNGR2, TMEM132A, TRAF1, UGT1A9, ZC3H15, ZFP36L1, ZNF180

Column: NIHMS377161-supplement-3.pdf-380-C14orf153
Genes (39): ABRA, AMY2A, ANAPC1, CHRM3, CYB561D2, ENTR1, H4C8, HEY1, HSBP1, HTATIP2, IAPP, MAGEC2, MUC4, NRXN3, POU4F1, PPIL1, PSG5, RAB3IL1, RGS9, RPL19, RPS27A, RPTOR, RSPH14, SACM1L, SLC35D2, SLC38A4, SMOX, SNTG1, SRD5A3, SRSF10, SS18L1, TAAR1, TSC22D2, TSPAN14, URB2, USH2A, WBP4, ZNF124, ZNF365

Column: NIHMS377161-supplement-3.pdf-381-FLJ32745
Genes (39): ADAM7, APBA1, DDX17, DOP1A, EGLN3, EIF4E, ESR1, FAM217A, GK, GPR65, HSD17B11, IL5, KCNQ2, KIF17, KIR3DL1, KRTAP15-1, MAMDC4, MAP3K14, MPPED1, MRPL30, ONECUT1, OTX2, OXSM, PNPLA7, PRG2, RAD52, RBM8A, RCBTB1, RPN2, RPS6KC1, SAP130, SEC23B, SF3A1, SLC16A11, SLC25A34, SNX5, SPOUT1, TMEM45A, ZNF512

Column: NIHMS377161-supplement-3.pdf-382-C8ORFK32
Genes (33): AKAP14, ATOH8, ATP6AP1, BATF, BIRC6, BSDC1, CCDC198, CHID1, DPH5, ELK3, ENAH, FARS2, GFER, GLYR1, GRM6, IFNA8, ITGA2, MARK4, MRPL35, NLGN2, NXPE3, PAQR7, PHLDB3, RASA1, RPL12, SLC26A8, SNRPC, SPACA4, SRP54, TECR, TUBB3, WDTC1, WNT2

Column: NIHMS377161-supplement-3.pdf-383-ADH1A
Genes (35): ACO1, ADAM15, ALDOC, ANP32D, ATP5PF, BICRAL, CAPN12, CCNL1, CEBPE, DAB2IP, DNAJB1, FGF18, GRTP1, HOXC5, IL6, KCNQ5, MAP4K1, MCRS1, MIMS2, MSTO1, MSX1, NEURL3, OR10J1, OTUD6A, RAPSN, SLC17A3, SPPL2A, TMT1B, TSPAN8, UPF3B, ZFYVE9, ZNF148, ZNF687, ZNF71, ZNF85

Column: NIHMS377161-supplement-3.pdf-384-FAM9C
Genes (36): ADGRE3, AGPAT2, ALG8, AMPD1, ANKRD42, APOA4, BARHL1, BLK, BNC1, CD22, CT55, DAPK1, FBXO44, GALNT3, GATA5, GPR12, HABP4, HPX, IMPDH1, MAP4K4, MTHFD2, NMI, PLCZ1, PRLHR, PTGR2, RNF207, SAPCD2, SIRPB2, SLC19A1, TAF6L, TAFA2, TECTA, THOC1, TRPM8, TSLP, TSPYL5

Column: NIHMS377161-supplement-3.pdf-385-GJB4
Genes (37): ARHGDIG, ATP6V1E2, AUTS2, C1R, CCL27, CELF2, CHML, COPS5, EIF3C, EMSY, ETV5, FCRL2, FGF19, GRB10, HOXA11, MIIP, MSX1, NANOS1, NUDT22, NUF2, PEX5, PHB2, PPIG, PPP1R26, PPP3R2, PRRC2A, PTGS2, RAPH1, RGSL1, SAP30, SBF1, SERPINB3, SPRYD3, TAF13, WNT5A, ZNF558, ZNF660

Column: NIHMS377161-supplement-3.pdf-386-PFAAP5
Genes (37): ABTB3, ACP4, ALDH3A1, ALOX15B, ALPK2, ARF5, BCKDK, CATSPERT, CCR10, CDCP1, CDK14, CHCHD1, CNOT6, COMP, DPM3, FGFR1, FOXE1, H3C2, HOXB13, KLK11, LHCGR, LIMS2, LTBR, NECTIN3, PICK1, PROK2, RNH1, SAPCD2, SCG5, SNU13, SPATA20, SPOCD1, TONSL, TRPC3, TUBD1, UCK2, ZNF248

Column: NIHMS377161-supplement-3.pdf-387-MAP3K5
Genes (36): ALX4, ANXA3, AP1G1, BCAR1, BIK, CORO1B, COX4I1, DNAJC1, EPHA4, FPR1, GSPT1, HDAC7, HLF, HTR5A, LYSMD1, MANEA, MFAP5, MFHAS1, NOD1, NUP155, P2RY14, PACRG, PFAS, PISD, PRPSAP2, PSMB7, RBM15B, SAP30BP, SIN3A, SLC16A10, SMARCAL1, SULT1A1, SYNJ2, TAF15, TPST1, VCY

Column: NIHMS377161-supplement-3.pdf-388-FDFT1
Genes (38): ABCC4, ACBD3, ALOX15, APBA1, ASB6, CBLN1, COX7A2, EDDM3B, EDNRB, EIF3L, FOXD2, FOXN2, GABPA, GPR17, GSC2, IL1B, MAP3K11, MEGF8, MTNR1B, OSBPL10, OSGIN2, OTP, PCGF3, PLSCR2, PTPN1, RECQL4, RNF41, SFRP1, SLC1A3, SLC31A1, SLC35F5, SNAPC1, SYN2, TBXA2R, TIAM1, YIF1B, ZNF37A, ZNF511

Column: NIHMS377161-supplement-3.pdf-389-DAB2
Genes (38): ABAT, ABCD2, ABCD4, ACCS, ANKRD45, CCN2, CD3G, CELSR1, CHMP4A, CST6, CSTB, CTU1, DDX4, DYNC2LI1, EFNB1, EMILIN1, EPHB1, ERCC1, GNAI2, GPX1, IGFBP3, KCTD12, KLK10, MANF, MINDY3, MUS81, NDUFAF5, NMNAT3, P2RY6, P4HB, RNASE3, RPL32, ST18, TAS2R60, TMEM127, WHRN, XCR1, ZBED4

Column: NIHMS377161-supplement-3.pdf-390-TMEM105
Genes (36): BAX, C2orf66, CAPS2, CCKAR, CD1B, CD302, CDCA3, CELA2A, CEP85L, CNGA3, COMT, CXCL17, CYP2W1, DNAH8, DRC4, ERGIC1, FHIT, GABRA2, GABRB3, GADL1, GDF11, HHAT, KATNA1, LLGL1, MIS18BP1, MRPS31, MX1, NFIL3, PLEKHJ1, SLC17A4, SPAG9, ST6GAL1, TLE1, VAT1, ZC3H12A, ZNF579

Column: NIHMS377161-supplement-3.pdf-391-GSTM4
Genes (37): ACP3, ACSS1, AFAP1, AGPAT1, BOP1, BTAF1, CCDC6, CCDC8, CCDC88A, CEMIP, CGB2, COPS7A, CSPG5, CUEDC1, DESI2, EFNB1, FEN1, GM2A, GNAI2, GPT, HSD17B14, ILDR2, KCNN4, KLHL32, MTRES1, NT5DC3, PAH, PHKG2, RALBP1, SEMA4A, SLC35G2, SLC6A13, SLC9C2, SMN1, SPAST, UBE2E1, ZNF615

Column: NIHMS377161-supplement-3.pdf-392-LOXL3
Genes (39): AAR2, ADNP, AGO4, B4GALNT4, COX5B, DMAP1, DUT, EVPL, GDF3, GLI4, GRIK2, HAT1, HK1, IGDCC3, JAK1, L2HGDH, LILRB3, LMNTD2, MARCHF10, MEP1A, MPG, NDUFA9, NECAP2, PRIM2, PRNP, RAD54B, RAI1, RCBTB2, RCC1, SLC5A8, SPATA20, SPATA33, TMX1, TOMM70, TPO, WDR47, ZNF185, ZNF207, ZNF48

Column: NIHMS377161-supplement-3.pdf-393-C9orf142
Genes (36): AP3M2, ASPH, CABCOCO1, CD52, DYNC2I2, EPRS1, ERBB2, FRMD5, GSE1, MEPCE, MKKS, MRPL39, NEFH, NXNL1, PC, PIK3CB, PODN, PPP1R15B, PRICKLE1, QPCT, RBBP6, SART3, SBNO1, SLC39A1, SLC67A1, SORL1, SRF, TBPL2, TFB1M, TMEM184B, TP53BP2, TRIM63, UNC79, VPS52, WDHD1, ZNF341

Column: NIHMS377161-supplement-3.pdf-394-PF4
Genes (37): ACSL1, ADAMTS13, AFF1, ANXA7, BCL3, CACNB4, CDC20, CDKL1, DRD1, ENOSF1, EPCAM, FEM1A, GP9, HLA-C, HSP90B1, JSRP1, KRT6C, LYZ, MAP3K13, MCM4, MPHOSPH6, NLRP2, PCK1, PLA2G2F, PPP2R5E, SH3GLB1, SHMT1, SLC27A5, SLC2A7, SMARCA5, SYNDIG1, TACSTD2, THSD1, USP11, WEE1, WT1, ZNF219

Column: NIHMS377161-supplement-3.pdf-395-NME7
Genes (38): ACY1, BCL2L1, C14orf119, C6orf15, CAPS, CBY2, CHMP7, CUL4A, DHFR, DIRAS3, DLGAP1, EEF2, FGF21, GNPTG, GPER1, GPR148, GPR4, GPRC6A, GRHL3, MAGEB6, MKRN3, MRPL15, MT3, NAXE, RASA1, RASGRF1, RB1, REG1B, S100A9, SDCBP2, SEPSECS, TLCD3B, TMED6, UBE2J1, UQCRC1, WNK2, ZBTB45, ZNF706

Column: NIHMS377161-supplement-3.pdf-396-ANXA8
Genes (37): AGTR2, AKIP1, ANKRD7, CHEK2, CPNE9, CTSO, CTSZ, DICER1, ENTPD6, FRK, GEM, HNF1A, HSD3B1, ITCH, LPCAT2, MATN2, MSN, OSGEP, PRLHR, PRP4K, PSME4, PTDSS1, PTPN20, RNF168, SASS6, SF3B2, SGTA, SLC5A8, SMAD9, TNFRSF10C, TNFRSF17, TPP2, TSTD2, USP54, ZNF280B, ZNF622, ZNHIT2

Column: NIHMS377161-supplement-3.pdf-397-PCDH21
Genes (39): ABCB1, ABCB7, ARPC1A, BECN1, C1R, CAPRIN1, CAVIN3, CEBPD, CIMAP1A, CMAS, DECR2, EDARADD, FAM8A1, FRMPD1, GDI1, IMMP2L, KRTAP17-1, LAMTOR3, MAD2L1, MTCH1, MUC15, PDIK1L, PIGO, PKN2, PLA2G12A, PLS3, PPL, REXO2, RNF41, SLC25A25, SLC5A7, SPEG, STAG2, SYT4, THOC3, TPM4, TUSC2, UBE2I, USP1

Column: NIHMS377161-supplement-3.pdf-398-ADIPOR2
Genes (37): ARF3, ATP6V1G2, BDNF, CARD6, CASK, CD46, CD83, CDC42, CNTNAP2, CXCL2, EDNRA, FAHD1, FGF8, H2AZ1, HBA2, HDAC11, IL17F, KIF4A, LINS1, MFAP1, NDUFB7, NOL7, NR4A2, NRXN1, PNLIPRP2, PPP1CB, QRICH1, REEP4, SMARCC1, TBPL2, THUMPD2, TMOD3, TPST1, TRMO, UCHL3, WNT6, ZNF550

Column: NIHMS377161-supplement-3.pdf-399-PEX16
Genes (39): AGO2, AGXT2, AIDA, ALDH1L1, AP4M1, BRAP, BRF1, BRF2, CA7, CCND2, CHGA, CXCR5, DCDC2, EGFL8, FAHD2A, FGF17, HSPA2, INIP, INTS11, INTS14, MAPRE2, MSR1, NF2, NOMO2, OSBPL9, PCNT, PEX26, POMC, PPIB, RAD51D, SIGLEC6, SNRPN, SPSB1, STRADA, SWT1, TMC6, TMEM94, UFL1, ZBTB43

Column: NIHMS377161-supplement-3.pdf-400-C17orf39
Genes (37): AGXT, ALCAM, ARL14, BACE2, CCNE2, CD99L2, CDCA8, CDK20, CENPB, CMTM3, COL7A1, CSF2RB, CUZD1, DIPK2A, DLD, DPH7, DPM1, ELMOD3, EXOSC6, GABRA4, ITPKB, KIF11, KPNA6, MIEN1, OXR1, PLXNB3, RAMP3, SAFB, SCLY, SGO1, SNAPC5, SPATA46, SPINK1, TENT5B, TMEM38A, TPX2, UBE2F

Column: NIHMS377161-supplement-3.pdf-401-ITGA7
Genes (36): ABCC5, ACOT13, ARAP3, ARID5A, BST2, CDK20, CYP4F3, DUSP3, EPHB3, GDPD5, GPR34, H4C14, IL33R, ITPR3, LIPC, LTC4S, MAGEA3, METTL18, MZF1, NOD1, NRXN3, PDCD4, PHLDB2, PLA2G1B, POLE3, PTTG2, SLC11A2, SLC1A6, SYP, TGFBR3, TOP1, TOR1AIP2, TSSK3, UTP14A, WDR49, XPR1

Column: NIHMS377161-supplement-3.pdf-402-TSPAN9
Genes (38): ACOX1, ADAM29, ARHGEF7, BAMBI, BPTF, CABS1, CAMSAP2, CCNA1, CPNE7, CWC27, DENND3, DRAP1, DUSP12, ERLIN1, HNRNPD, ING2, INHBA, KRT2, KRTAP13-3, MAMLD1, MLPH, NDUFC2, NUDC, ORM2, PANK3, PXYLP1, RSAD1, RXRA, SAE1, SFRP4, SORCS1, SOX14, SULT1B1, TAB1, TKTL2, TMEM126A, UBXN2A, VWCE

Column: NIHMS377161-supplement-3.pdf-403-MRGPRX4
Genes (38): AUNIP, BPIFB4, CD4, CNGB1, CNOT2, COQ8B, CXCL8, FGF18, HNRNPL, IL11, KCNQ1, KLF10, KRT27, LRRN2, LTAP1, MBOAT7, METAP1D, MMP3, MUC3B, NELFCD, NPRL2, OR1N1, PEG10, PHF6, PODXL, POLR2G, RGSL1, RNF4, RUSC2, SLC22A7, SLC38A1, SNX4, TFPI, TINCR, WT1, ZNF423, ZNF451, ZNF672

Column: NIHMS377161-supplement-3.pdf-404-BTN2A3
Genes (36): C1orf54, CCDC191, CHD1L, DNMT3B, FAM89A, FERRY3, GABRB2, GLIPR1, GPR137B, HOXB5, LIN28A, MDH1, MYO1F, MYOD1, NCKAP1L, OR1E1, PAX4, PLPP3, RPL34, RUNX3, SERPINA3, SS18, SUMO3, SYNE3, TCF3, THRSP, TIMP1, TMEM35A, TNFSF4, TRMT13, TRPM6, WT1, WWOX, ZBTB20, ZIM2, ZNF460

Column: NIHMS377161-supplement-3.pdf-405-FAM80A
Genes (37): ASB6, ASZ1, AVP, BCLAF3, C14orf132, CRHBP, DNAAF11, ERF, GATA5, GMDS, GPX7, HSD17B1, HSD3B1, IFT88, IRF7, LCN15, MME, MMP1, NDST2, NELFA, OTOR, PER1, PIGW, PLCB2, PTPRF, RDM1, SLC22A14, SNAP25, TANGO2, TEAD2, TLCD4, TLN2, TNFSF10, UBQLN1, USP29, XRCC5, ZNF223
